Paper: PMC5970542
Gene lists read by software from the paper's tables and supplementary files (Rummagene). Names were converted to human gene symbols, whatever the organism studied; row order is not kept.

Column: NIHMS862186-supplement-Supplemental_Tables_S1A-S1L.xlsx-S1B-Symbol; NIHMS862186-supplement-Supplemental_Tables_S1A-S1L.xlsx-S1B-Symbol_1; NIHMS862186-supplement-Supplemental_Tables_S1A-S1L.xlsx-S1D-Unnamed_0
Caption: We applied unsupervised hierarchical clustering to gene expression profiles from tumors and cell lines (**Table S1**)
Genes (93): AGER, AGR3, ALX1, ANK3, ANKRD36B, AP1M2, AP1S2, BCHE, BEX5, BIRC7, CAPN3, CDH19, CENPV, CGN, CHMP4C, CLDN3, DAAM2, DCT, DLX2, DNALI1, EDNRB, EMP3, ENPP5, EPCAM, EXTL1, EYA2, FAAH2, FAM110C, FAM167B, FAM3B, FCRLA, FMN1, FXYD5, GAS7, GPM6B, GRTP1, GSTO2, GYPC, HOOK1, IGSF11, IL17RB, KCNK1, KDF1, KLHDC9, KRT19, LEF1, LRRN1, LY6E, MAL2, MAP7, MBP, MFN2, MFSD12, MIA, MITF, MLANA, MMP7, MUC1, NLGN1, OPLAH, PAIP2B, PARVB, PAX3, PLEKHA6, PLP1, PMEL, PRAME, PRTFDC1, PTPRZ1, RAB38, RENBP, RND1, ROPN1, ROPN1B, RXRG, S100A1, S100B, SHC4, SLC16A14, SLC16A9, SMIM22, SOX10, SRPX, SYT17, TFAP2A, TMEM125, TOX3, TRIM59, TRIM63, TSPAN10, TYR, TYRP1, ZNF280A

Column: NIHMS862186-supplement-Supplemental_Tables_S1A-S1L.xlsx-S1B-Gene_symbol; NIHMS862186-supplement-Supplemental_Tables_S1A-S1L.xlsx-S1D-Unnamed_1
Caption: We applied unsupervised hierarchical clustering to gene expression profiles from tumors and cell lines (**Table S1**)
Genes (92): AGR3, ALX1, ANK3, ANKRD36B, AP1M2, AP1S2, BCHE, BEX5, BIRC7, CAPN3, CDH19, CENPV, CGN, CHMP4C, CLDN3, DAAM2, DCT, DLX2, DNALI1, EDNRB, EMP3, ENPP5, EPCAM, EXTL1, EYA2, FAAH2, FAM110C, FAM167B, FAM3B, FCRLA, FMN1, FXYD5, GAS7, GPM6B, GRTP1, GSTO2, GYPC, HOOK1, IGSF11, IL17RB, KCNK1, KDF1, KLHDC9, KRT19, LEF1, LRRN1, LY6E, MAL2, MAP7, MBP, MFN2, MFSD12, MIA, MITF, MLANA, MMP7, MUC1, NLGN1, OPLAH, PAIP2B, PARVB, PAX3, PLEKHA6, PLP1, PMEL, PRAME, PRTFDC1, PTPRZ1, RAB38, RENBP, RND1, ROPN1, ROPN1B, RXRG, S100A1, S100B, SHC4, SLC16A14, SLC16A9, SMIM22, SOX10, SRPX, SYT17, TFAP2A, TOX3, TRIM59, TRIM63, TSPAN10, TYR, TYRP1, ZNF280A, ZNF708

Column: NIHMS862186-supplement-Supplemental_Tables_S1A-S1L.xlsx-S1E-inter_intragenic
Caption: We applied unsupervised hierarchical clustering to gene expression profiles from tumors and cell lines (**Table S1**)
Genes (20): ANK1, ATP11C, BIRC6, GABRA3, GABRE, HOXB3, HOXB7, HOXC5, HOXD3, IARS2, KIF18A, LEMD1, LMTK1, PTPRN, PTPRN2, SLIT2, SLIT3, TRPM1, UBAC2, XKR6

Column: NIHMS862186-supplement-Supplemental_Tables_S1A-S1L.xlsx-S1F-Unnamed_1
Caption: We applied unsupervised hierarchical clustering to gene expression profiles from tumors and cell lines (**Table S1**)
Genes (38): ANK3, AP1M2, AP1S2, CGN, DAAM2, DLX2, EDNRB, ENPP5, EYA2, FAAH2, FAM110C, FMN1, GAS7, GPM6B, HOOK1, IGSF11, IL17RB, KDF1, LEF1, LRRN1, LY6E, MAL2, MAP7, MFN2, MITF, MLANA, NLGN1, PAIP2B, PAX3, PLEKHA6, PTPRZ1, RAB38, SHC4, SLC16A14, SLC16A9, SOX10, TFAP2A, TOX3

Column: NIHMS862186-supplement-Supplemental_Tables_S1A-S1L.xlsx-S1G-Transcription_factor
Caption: We applied unsupervised hierarchical clustering to gene expression profiles from tumors and cell lines (**Table S1**)
Genes (7): ALX1, DLX2, GAS7, MITF, PAX3, SOX10, TFAP2A

Column: NIHMS862186-supplement-Supplemental_Tables_S1A-S1L.xlsx-S1G-Target_gene
Caption: We applied unsupervised hierarchical clustering to gene expression profiles from tumors and cell lines (**Table S1**)
Genes (47): ALX1, BCHE, BIRC7, CAPN3, CDH19, DAAM2, DCT, DLX2, EDNRB, EMP3, EXTL1, FAM167B, FMN1, GAS7, GPM6B, GYPC, IGSF11, LEF1, LY6E, MBP, MFN2, MFSD12, MIA, MITF, MLANA, NLGN1, PARVB, PAX3, PLP1, PMEL, PRAME, PTPRZ1, RAB38, RENBP, ROPN1, ROPN1B, RXRG, S100A1, S100B, SHC4, SOX10, SRPX, TFAP2A, TRIM63, TSPAN10, TYR, TYRP1

Column: NIHMS862186-supplement-Supplemental_Tables_S1A-S1L.xlsx-S1J-5000_most_variable_mRNAs
Caption: We applied unsupervised hierarchical clustering to gene expression profiles from tumors and cell lines (**Table S1**)
Genes (126): A1CF, A4GNT, AADACL2, AADAT, AAK1, AARSD1, ABAT, ABCA1, ABCA13, ABCA3, ABCA5, ABCA6, ABCB4, ABCB5, ABCB9, ABCC2, ABCD1, ABCG4, ABCG5, ABHD11, ABHD13, ABHD14A, ABI3, ABI3BP, ABLIM2, ABLIM3, ABTB2, ACAA2, ACBD4, ACER1, ACMSD, ACOT4, ACOX2, ACP4, ACP5, ACR, ACSBG1, ACSF2, ACSL5, ACSS3, ACTA1, ACTC1, ACTG2, ACTL7B, ACTN3, ACTR3B, ACY3, ACYP1, ADA, ADAD1, ADAD2, ADAM12, ADAM21, ADAM23, ADAM29, ADAM32, ADAM33, ADAM7, ADAM8, ADAM9, ADAMDEC1, ADAMTS1, ADAMTS2, ADAMTS20, ADAMTS3, ADAMTSL2, ADAMTSL4, ADAP2, ADAT2, ADCY1, ADCYAP1R1, ADH1A, ADH6, ADHFE1, ADIG, ADIPOQ, ADM, ADORA2B, ADORA3, ADPRHL1, ADRA2A, ADRA2C, ADRB2, AFAP1L2, AFM, AGA, AGBL4, AGBL5, AGMAT, AGPAT1, AGPAT4, AGTPBP1, AHCYL2, AHNAK2, AHRR, AIF1, AIF1L, AIFM2, AIM2, AK5, AKAP12, AKAP4, AKAP9, AKR1B10, AKR1C1, AKR1C3, AKT1S1, ALCAM, ALDH1A1, ALDH1A2, ALDH1A3, ALDH1B1, ALDH2, ALDH3A1, ALDH3B2, ALDH4A1, ALDH5A1, ASIC2, ASIC3, ASIC5, CRYBG2, ETNPPL, GCNA, LMTK1, MAPDA, PXYLP1

Column: NIHMS862186-supplement-Supplemental_Tables_S1A-S1L.xlsx-S1J-Unnamed_1
Caption: We applied unsupervised hierarchical clustering to gene expression profiles from tumors and cell lines (**Table S1**)
Genes (97): ANXA2R, AOPEP, BPIFA3, C21orf91, C22orf15, C22orf23, C2CD2, C2orf72, C3, C3AR1, C3orf18, C3orf22, C3orf52, C3orf70, C4orf36, C4orf46, C5AR1, C5orf22, C5orf34, C6orf141, C6orf52, C7, C7orf33, C7orf57, C8G, C8orf48, C8orf58, C9orf40, C9orf50, C9orf72, CA12, CA14, CA2, CA4, CA5B, CA8, CA9, CCDC170, CEP57L1, CFAP210, CFAP96, CGAS, CIMIP5, CPED1, DCANP1, DNPH1, ECRG4, EFCAB12, EVA1C, FAM194C, FAM221A, FAXC, FAXDC2, FDCSP, FNDC9, FRRS1L, GCFC2, GFOD1, HPF1, LSMEM2, MAB21L4, MAP3K7CL, MGARP, MLIP, MTURN, NPR3, NYAP1, PGAP4, PGCKA1, PIERCE1, PP2D1, RRP36, S1PR3, SDHAF4, SHOC1, SIMC1, SLC18B1, SLC52A3, SPACDR, SPATA31F1, SPATA31G1, SPATA31H1, SPMIP2, SPMIP4, SPTSSB, SSMEM1, SUGCT, SWI5, TCAIM, TCIM, TDRP, TEX44, TEX55, TMEM242, TMEM252, TOR4A, VXN

Column: NIHMS862186-supplement-Supplemental_Tables_S1A-S1L.xlsx-S1J-Unnamed_2
Caption: We applied unsupervised hierarchical clustering to gene expression profiles from tumors and cell lines (**Table S1**)
Genes (126): ACKR1, ACKR3, CCN1, CCN2, CFAP47, CRYBA1, CRYBA4, CRYBB2, CRYBB3, CRYGB, CRYGD, CRYM, CSF1R, CSF2RA, CSF2RB, CSF3R, CSHL1, CSN1S1, CSN3, CSPG4, CSPG5, CSRP2, CSRP3, CST1, CST2, CST7, CSTA, CSTF3, CT83, CTAG2, CTF1, CTH, CTLA4, CTNNA2, CTNNB1, CTNND2, CTNS, CTPS2, CTRB2, CTRC, CTRL, CTSA, CTSC, CTSD, CTSG, CTSH, CTSK, CTSO, CTSS, CTSW, CTTNBP2, CTXN1, CUBN, CUX2, CUZD1, CWF19L1, CX3CL1, CX3CR1, CXADR, CXCL1, CXCL10, CXCL11, CXCL13, CXCL14, CXCL2, CXCL3, CXCL5, CXCL9, CXCR3, CXCR4, CXCR5, CYB5R2, CYBRD1, CYCS, CYFIP2, CYGB, CYLC2, CYP11B2, CYP1B1, CYP27A1, CYP2A13, CYP2A7, CYP2C18, CYP2C19, CYP2F1, CYP2J2, CYP2U1, CYP2W1, CYP39A1, CYP3A43, CYP3A5, CYP46A1, CYP4A11, CYP4F12, CYP4F22, CYP4F8, CYP4X1, CYP7A1, CYP7B1, CYSLTR1, CYTH3, CYTH4, CYTIP, CYTL1, DAAM2, DAB2, DAB2IP, DACT1, DACT2, DAG1, DAGLB, DAND5, DAPK1, DAPK3, DAPP1, DBNDD1, DBP, DCLK1, DCLRE1C, DCN, DCT, H2AP, NSG1, RADX, STEEP1, TKFC

Column: NIHMS862186-supplement-Supplemental_Tables_S1A-S1L.xlsx-S1J-Unnamed_3
Caption: We applied unsupervised hierarchical clustering to gene expression profiles from tumors and cell lines (**Table S1**)
Genes (100): FCRLB, FDXACB1, FDXR, FER1L5, FERD3L, FERMT3, FEZ1, FGA, FGD1, FGD4, FGF11, FGF13, FGF16, FGF17, FGF2, FGF20, FGF23, FGF3, FGFBP1, FGFBP2, FGFR3, FGFRL1, FGL1, FGL2, FGR, FHAD1, FHDC1, FHIT, FHL1, FHOD3, FIBIN, FIGN, FILIP1L, FIP1L1, FJX1, FKBP10, FKBP1B, FKBP5, FKBP7, FKRP, FKTN, FLG, FLNB, FLNC, FLRT2, FLRT3, FLVCR1, FMN1, FMN2, FMNL2, FMNL3, FMO1, FMO3, FMOD, FNDC1, FNDC3B, FNDC4, FNDC7, FNTB, FOLH1, FOS, FOSB, FOSL1, FOSL2, FOXC1, FOXC2, FOXD1, FOXD3, FOXF2, FOXJ2, FOXM1, FOXO1, FOXS1, FPR2, FPR3, FREM1, FRMD1, FRMD3, FRMD4A, FRMD5, FRS2, FRY, FRZB, FSCB, FSCN1, FSD1, FSD1L, FSIP1, FST, FSTL1, FSTL3, FSTL5, FTHL17, FUBP3, FUT1, FUT4, FUT5, FXN, FXYD1, POFUT4

Column: NIHMS862186-supplement-Supplemental_Tables_S1A-S1L.xlsx-S1J-Unnamed_4
Caption: We applied unsupervised hierarchical clustering to gene expression profiles from tumors and cell lines (**Table S1**)
Genes (123): CXCL8, HACL2, HSPA12A, HSPA2, HSPA4L, HSPA6, HSPB2, HSPB3, HSPB7, HSPB9, HSPG2, HTATIP2, HTN1, HTR1D, HTR1E, HTR2B, HTR3A, HTR3C, HTR5A, HTR7, HTRA1, HTRA3, HUS1B, HYAL1, IBTK, ICAM1, ICAM2, ICAM5, ID1, ID3, ID4, IDO1, IDO2, IER3, IFI27, IFI44L, IFI6, IFIT1, IFIT2, IFIT3, IFITM1, IFNA21, IFNG, IFNL1, IFRD1, IFT122, IFT172, IFT74, IFT81, IGDCC4, IGF1, IGF1R, IGF2BP1, IGF2BP2, IGFBP2, IGFBP3, IGFBP4, IGFBP5, IGFBP6, IGFBPL1, IGFL2, IGLL1, IGSF11, IGSF21, IGSF22, IGSF6, IGSF8, IGSF9, IKBKB, IKZF3, IL10, IL10RA, IL12A, IL12RB2, IL13RA2, IL15, IL15RA, IL17D, IL17RA, IL18, IL18BP, IL18R1, IL18RAP, IL1A, IL1B, IL1R2, IL1RAP, IL1RAPL1, IL1RN, IL20, IL20RB, IL21, IL21R, IL22RA2, IL24, IL27RA, IL2RA, IL2RB, IL2RG, IL32, IL33, IL36RN, IL38, IL3RA, IL4, IL4I1, IL6, IL6R, IL6ST, IL7, IL7R, IL9R, IMMP2L, IMPA2, IMPG2, ING4, INHBA, INHBB, INHBE, INMT, INPP4A, JCHAIN, LGALSL

Column: NIHMS862186-supplement-Supplemental_Tables_S1A-S1L.xlsx-S1J-Unnamed_5
Caption: We applied unsupervised hierarchical clustering to gene expression profiles from tumors and cell lines (**Table S1**)
Genes (68): ADGRL1, ADGRL3, BORCS5, CARMIL3, IRAG2, LONP2, LONRF1, LONRF2, LOX, LOXHD1, LOXL1, LOXL3, LOXL4, LPA, LPAR1, LPAR3, LPAR5, LPIN3, LPL, LRAT, LRCH2, LRFN1, LRFN4, LRFN5, LRG1, LRGUK, LRIG3, LRP12, LRP2, LRP2BP, LRP3, LRP4, LRP6, LRP8, LRPAP1, LRRC1, LRRC15, LRRC2, LRRC23, LRRC25, LRRC31, LRRC32, LRRC34, LRRC38, LRRC39, LRRC3B, LRRC4C, LRRC59, LRRC8B, LRRFIP2, LRRIQ1, LRRK1, LRRK2, LRRN1, LRRN3, LRRTM1, LRRTM2, LRRTM4, LRTM2, LSAMP, LSM5, LSR, LST1, LTB, LTBP1, LTBP3, LTBR, PLPPR4

Column: NIHMS862186-supplement-Supplemental_Tables_S1A-S1L.xlsx-S1J-Unnamed_6
Caption: We applied unsupervised hierarchical clustering to gene expression profiles from tumors and cell lines (**Table S1**)
Genes (123): CIMAP1A, NABP1, NR2E3, NR2F1, NR2F6, NR3C2, NR4A1, NR4A2, NR4A3, NR5A1, NR6A1, NRCAM, NRG4, NRIP3, NRN1, NRP1, NRSN1, NRTN, NRXN1, NRXN3, NSF, NSMAF, NSUN6, NT5C2, NT5DC3, NT5E, NT5M, NTF3, NTN4, NTNG1, NTRK3, NTS, NUAK1, NUDCD2, NUDT11, NUF2, NUP210, NUP50, NUPR1, NUTF2, NXF2, NXF3, NXNL1, NXPH1, NYX, OAF, OAS1, OAS2, OASL, OCA2, OCIAD2, ODF1, ODF2, OGFRL1, OGN, OLFM1, OLFML1, OLFML2B, OLFML3, OLIG1, OLR1, OMD, OOEP, OPLAH, OPN1SW, OPN3, OPRD1, OPTC, OR12D3, OR13C4, OR1A1, OR1F1, OR2L13, OR3A2, OR51B2, OR5L2, OR7D2, OR7E24, ORM1, ORMDL1, ORMDL3, OSBPL6, OSGEP, OSGIN1, OSMR, OSTF1, OSTM1, OTOF, OTOP2, OTUB1, OTUB2, OTUD3, OTUD7A, OVOL2, OXER1, P2RX3, P2RX5, P2RX7, P2RY10, P2RY12, P2RY13, P2RY14, P2RY2, P2RY6, P2RY8, P4HA1, P4HA2, PABPC1L2B, PABPC4L, PABPC5, PACRGL, PACSIN3, PAEP, PAG1, PAGE4, PAGE5, PAIP2B, PAK3, PALLD, PALM, PALM3, PALMD, PAM

Column: NIHMS862186-supplement-Supplemental_Tables_S1A-S1L.xlsx-S1J-Unnamed_7
Caption: We applied unsupervised hierarchical clustering to gene expression profiles from tumors and cell lines (**Table S1**)
Genes (126): PLAAT4, RAB29, RAB3IL1, RAB40C, RAB6B, RAB7B, RAB9B, RABIF, RAC2, RAC3, RAD54B, RAG2, RAI1, RAI2, RAMP2, RAMP3, RANBP17, RAPGEF4, RAPSN, RARG, RARRES1, RARRES2, RASA3, RASA4, RASD1, RASEF, RASGEF1B, RASGRF2, RASGRP1, RASGRP3, RASIP1, RASL10A, RASL12, RASSF2, RASSF4, RASSF5, RBBP5, RBL2, RBM11, RBM6, RBMS3, RBP5, RBP7, RBPMS2, RCAN1, RCAN2, RCAN3, RCN3, RCOR3, RCSD1, RDH12, RDM1, RDX, RECK, RECQL5, REEP6, REG3G, RELN, RELT, REM1, REM2, RENBP, RERG, RET, RETN, RETNLB, REV1, REV3L, RFC3, RFC5, RFTN2, RFX6, RGMB, RGS1, RGS16, RGS17, RGS18, RGS2, RGS20, RGS4, RGS5, RGS7, RGS9, RGS9BP, RHBDL2, RHEBL1, RHOB, RHOBTB1, RHOBTB3, RHOH, RHOQ, RHOV, RHPN2, RIBC1, RIBC2, RIMKLA, RIMS2, RIPK3, RIPK4, RIPPLY1, RIPPLY2, RIT2, RLBP1, RLN2, RLN3, RNASE6, RND3, RNF121, RNF122, RNF125, RNF128, RNF130, RNF144A, RNF144B, RNF150, RNF152, RNF175, RNF180, RNF182, RNF183, RNF186, RNF2, RNF213, RNF217, RNF25, RTL9

Column: NIHMS862186-supplement-Supplemental_Tables_S1A-S1L.xlsx-S1J-Unnamed_8
Caption: We applied unsupervised hierarchical clustering to gene expression profiles from tumors and cell lines (**Table S1**)
Genes (127): EPPIN, KMT5C, SPEG, SPESP1, SPHK1, SPHKAP, SPI1, SPIB, SPINK4, SPINK5, SPINK7, SPINT2, SPNS2, SPNS3, SPOCD1, SPOCK1, SPON1, SPON2, SPP1, SPPL2B, SPR, SPRR1A, SPRR1B, SPRR2G, SPRR3, SPRR4, SPRY1, SPRY2, SPRY4, SPSB2, SPSB4, SPTB, SPTLC3, SQOR, SRD5A1, SRD5A2, SRGN, SRMS, SRPX2, SRRM2, SSC4D, SSH1, SSPN, SSTR3, SSTR5, SSX1, SSX7, ST14, ST3GAL4, ST3GAL6, ST6GAL1, ST6GALNAC2, ST6GALNAC3, ST6GALNAC6, ST8SIA1, ST8SIA4, STAC, STAG2, STAP1, STAP2, STARD10, STARD4, STARD5, STAT1, STAT2, STAT4, STC1, STC2, STEAP1, STEAP2, STEAP3, STEAP4, STH, STIP1, STK17A, STK17B, STK32A, STK32B, STK38, STOX1, STOX2, STRBP, STT3A, STX1B, STX3, STXBP1, STXBP6, SUCNR1, SUFU, SULF1, SULF2, SULT1C2, SULT2A1, SULT2B1, SUMF2, SUPT3H, SUSD1, SUSD2, SUSD4, SUSD5, SUV39H2, SUZ12, SV2A, SV2B, SVIL, SVIP, SVOPL, SYCE2, SYCP2L, SYK, SYNGR1, SYNGR2, SYNGR3, SYNM, SYNPO2, SYP, SYT11, SYT13, SYT14, SYT16, SYT17, SYT3, SYT4, SYT7, SYTL1, SYTL2, TRIM51

Column: NIHMS862186-supplement-Supplemental_Tables_S1A-S1L.xlsx-S1J-Unnamed_9
Caption: We applied unsupervised hierarchical clustering to gene expression profiles from tumors and cell lines (**Table S1**)
Genes (129): CCN4, CCN5, CFAP57, DNAI3, DYNC2I1, GALNT17, MAP3K20, USP45, USP48, USP51, USP53, USP54, USP6, USP9Y, UTS2, UTS2R, UTY, VAMP8, VASN, VAT1L, VAV1, VAV3, VCAM1, VCAN, VCX2, VEGFC, VENTX, VEPH1, VGF, VGLL3, VIL1, VILL, VIPR1, VIPR2, VLDLR, VMO1, VN1R1, VN1R3, VN1R4, VNN1, VNN2, VPREB1, VPREB3, VPS13B, VPS29, VPS8, VSIG2, VSIG4, VSNL1, VSTM2L, VTN, VWCE, WARS1, WARS2, WAS, WASF3, WDFY1, WDHD1, WDR17, WDR20, WDR6, WDR62, WDR76, WDR87, WDR88, WDR91, WFDC1, WFDC12, WFDC2, WFDC3, WFDC5, WFDC6, WFDC8, WFDC9, WIF1, WIPI1, WNK4, WNT11, WNT5A, WNT8B, WSB1, WSCD1, WWTR1, XAF1, XAGE3, XBP1, XCL1, XPA, XPNPEP1, XPO4, XRCC3, XRCC4, YIPF4, YOD1, ZACN, ZAP70, ZAR1, ZBED2, ZBED3, ZBTB1, ZBTB10, ZBTB12, ZBTB24, ZBTB25, ZBTB38, ZBTB48, ZBTB7A, ZC3H12A, ZC3HAV1L, ZCCHC14, ZCCHC2, ZCWPW1, ZDHHC13, ZDHHC2, ZDHHC21, ZEB1, ZEB2, ZFAND6, ZFC3H1, ZFHX2, ZFHX3, ZFP2, ZFP3, ZFP30, ZFP36L1, ZFP36L2, ZFP64, ZNF106, ZNF112
